Gene lists read by software from the paper's tables and supplementary files (Rummagene). Names were converted to human gene symbols, whatever the organism studied; row order is not kept.

Genes (15): ATF6 BIRC6 CAT CYP1B1 CYP3A4 EIF2AK3 EIF2S1 FLOT1 MYOC OPTN PDIA5 PPEF2 PSMB7 SLC2A1 UBE2K
Column: pone.0020649.s003.doc-0-Tagged_Gene; pone.0020649.s004.doc-0-Tagged_Gene
Caption: the Drosophila MYOC-induced ocular hypertension model [11], we selected genes based on three criteria (**Table S1**)  Sequences of rsSNPs genotyped in the Salt Lake City and San Diego cohorts.(DOC)  Click here for additional data file

Paper: PMC3105107
